Paper: PMC5237760
Source: Rummagene, which extracts columns of genes from supplementary tables. Genes are given as human symbols even where the study used another organism, and not in the table's order.

Column: main.nxml--Channel_transporter
Caption: a few important ones, which have been reported to be dysregulated in cancer cells (**Table 1**)  Altered Ca2+ channels/transporters/pumps in cancersIP3RIP3R2IP3R3Ca2+-ATPaseSERCA3SPCA1SPCA2PMCA1PMCA2PMCA4VGCCCav2.3Cav3.1Cav3.2TRPTRPC3TRPC6TRPM1TRPM7TRPM8TRPV1TRPV2TRPV4TRPV6Orai & STIMOrai3STIM1STIM2Purinergic receptorP2X5P2X7P2Y2P2Y4MCU
Genes (23): ATP2A3, ATP2B1, ATP2B2, ATP2B4, ATP2C1, ATP2C2, MCU, P2RX5, P2RX7, P2RY2, P2RY4, STIM1, STIM2, TRPC3, TRPC6, TRPM1, TRPM7, TRPM8, TRPV1, TRPV2, TRPV4, TRPV6, TYRP1
